Paper: PMC13621629
Gene lists read by software from the paper's tables and supplementary files (Rummagene). Names were converted to human gene symbols, whatever the organism studied; row order is not kept.

Column: 13059_2026_4180_MOESM3_ESM.xlsx-Table_S9-Unnamed_0
Genes (2452): CCSER2 CHD3 FLT3LG TICAM1 DUT CORO7 LGALS9 ANO9 PLIN3 GPRASP1 PIK3CB LRP12 ATF4 AGO3 MCM3AP ZDHHC21 HBS1L RUNX3 CHD6 SPG7 CCDC141 SCML4 COL6A2 SERINC5 CSF2RB IFNGR1 DNAJC19 TUT7 RPL13A NRDE2 SGPP1 FKBP5 NPAT CD300A CACNA1E ARPIN-AP3S2 EML3 MRPL55 PPP2R3C KTN1 AP1G2 ELF4 L3MBTL1 XRN2 RAB9A FNBP1 ZNF518A STMN3 SULT1B1 PRKCH GNG10 TAMM41 TMED1 ACOX1 GIMAP5 AHSA1 MANSC1 OSM DSE MAP3K1 KCNAB2 KCND1 ENTPD7 FPR2 ADD1 SLC45A4 ACSM3 USP20 RASAL3 DPEP2 DEGS1 GRPEL1 DENND2D QSOX1 RTF2 ABHD14B GRPEL2 VPS52 BPI GTF2H1 GPHRB TXN ANO10 P4HTM DDIAS BLCAP B3GALT6 ST6GALNAC3 SEPHS2 NT5DC2 ATM RPL9 TMEM11 YDJC TCEA3 ZBED5 TAF9B IL1RN STYX ACIN1 MTCH1 PDE4D CYLD ERGIC1 PLCG1 GNB4 IRF2 CNPY4 GCLM PADI2 RALGPS2 ZNF638 HSBP1 CEACAM1 DHX15 ARSB ANGEL2 PPP4R3A YWHAQ CARD11 RPLP2 SENP7 G0S2 CORO1B CARD16 SLC26A8 PCSK7 IL1RAP CSRNP1 ITGAM FAM53C CLEC2D HSH2D CANT1 TBC1D2 SSBP2 KBTBD7 ZNF514 SERPING1 ELOC CRY2 MAL SF1 DENND11 TBC1D10C F2RL1 CD96 SPOPL PCM1 MRNIP FXYD5 SRSF11 P2RY13 KRABD4 C11orf21 HSP90AA1 PPP4R2 TLR5 REX1BD SYNE1 ARRDC4 TMEM123 COPS7B STARD3NL EP400 MAPK8 LACTB NT5DC1 KAT7 PDS5A ING3 IL18RAP PML ZNF121 RRN3 FOXJ3 KANSL2 CAPN12 B4GALT5 FAM20A SMAD4 DDX39A CIDEB COQ4 SMAD1 TMEM268 ATG2A DNAJC3 ORMDL1 CD79B PPA2 OFD1 YEATS2 PFN1 FHIP2A PPP3CB LTBP3 LUC7L2 OTULIN RPL13 C1QA NDRG2 MIDEAS ZNF846 ATG3 MPIG6B CRK CROT REPIN1 KLF12 TMEM71 TMT1B CAPNS2 KLRK1 RPRD2 SF3B1 MGAM YLPM1 MXD3 PRMT5 ACTA2 GPR183 ZNF680 POLR1E PCBP4 MRPL44 NLN UBIAD1 KDM4C ATP11B PAQR8 RASGRP1 CYFIP2 MOB4 SLC35A4 ITPKC KIF1B SLC24A4 SUN2 DMXL1 ANAPC4 SNED1 GNB5 MFAP1 ILF3 LNPEP MTA3 RPS2 NKTR BBLN MTA1 CALHM6 SIL1 RPL35A RAB31 HCAR2 GGA2 GLYCTK U2SURP SLC25A36 PAX5 SLC16A6 RPS29 UQCRC2 BACH2 PAF1 AKR1B1 ALDH3B1 PRMT2 EEF1A1 RAB1A PPP1R16B UBXN1 ATOSA TCN1 LAT ENGASE RPL23A COX7C MSRB2 SCYL3 GPR160 PABIR2 GSR TUBGCP6 AGA RAB5IF TECPR2 UBE2C CHMP7 ARHGEF40 TYSND1 OSBPL11 SMARCD3 PATL1 ABHD13 AMDHD2 HERC4 GATAD1 IMP4 MPRIP GTF3C2 PPP6R3 TCAIM EPS15L1 ARHGEF6 PLIN5 THOC5 CD2 ZMPSTE24 TIMP2 ENOSF1 RPS8 EXOSC2 BIRC3 NLRP1 TTC17 PELP1 TRAPPC12 NR1D2 MOAP1 CARD6 CD177 ABRAXAS2 MARCO ANAPC1 CNTRL TRMT1L C19orf47 DCAF11 NAB1 PDE4B TBK1 MAP3K5 USP36 PLOD1 MZT2A FOLR3 MGAM2 PAN3 RAB3D FOXP1 FGD4 SBK1 LDB1 RPL30 SLC43A3 DUSP3 ICAM2 ALOX15 IER3 OMA1 KLRG1 ZBTB43 SNX20 G3BP1 CD93 QTGAL IL21R ZMAT3 OLIG1 SLC25A26 PPP1R15A ZNF736 FMNL3 CSK EGR3 DHCR24 MAP3K14 RPS11 GIGYF2 CCNT2 ARG1 TMEM88 ACTR1B TXNIP OCIAD1 PYHIN1 CMTM1 ZNF609 MEFV RNF220 PRXL2C GPR18 PDP1 NMT2 TOR1A ITGB7 TENT2 GALNT3 RPS21 GIMAP1 ADGRL1 MMADHC CCNJL SETD6 GPR52 NDUFV1 CCM2 KLHDC2 MERTK DNAJB11 KIAA0513 NSG1 GPALPP1 RYK RNF44 MAD2L1BP RNF125 ARID1B MIF4GD SUSD6 NOP53 TCF7 TIMM17A MAN1C1 EIF4E3 SEC24D RBM18 BTG1 SMAD2 ZC3H18 NIBAN1 RLIM RSKR EPAS1 PUM1 AP1S2 ZBTB1 NDUFA1 ZNF200 DACH1 TMEM127 RIT1 FUBP1 AP2M1 INPP5D AKAP17A SLC71A2 CDA EEIG1 TRMT6 TMEM161B SLC22A15 HS6ST1 SYTL3 HVCN1 EAF1 SORBS3 TLE5 ZNF438 ITGA6 APOL2 ADD2 SDF2L1 DOP1A DDX5 LUC7L3 CASP5 ITSN2 IDUA KCNA3 DHTKD1 ZBP1 RPL4 NECTIN2 PARP15 SEC63 CBLL1 SYNRG IFIT1 RAB33B PLBD2 POLA2 OXNAD1 LRRC59 NUDT3 ACVR1B PRDM2 IPO4 RAB14 SUCLG2 MAP3K7CL CCR3 ITM2A DHRS9 NEU1 PRPF8 OAT HINT3 ANKS1A SLAMF8 PPP1R11 TENT4A RPS10 GPX7 ARSD ARHGEF1 AGO4 GRAMD1A ABL2 TOM1L2 APOBR TMEM60 SUMF2 TRIB1 EIF3F SBF1 DDX6 HYOU1 PSMB5 SLC39A1 FCER1A ABCA2 WDR6 HDAC7 KAT6B ZNF385A FBXL18 CSGALNACT2 LYSMD3 NCR1 ATP2A2 SLC60A2 CRYBG3 ALOX5AP COQ7 ADSL PPP1R3B WWP1 ZNF737 NACC1 FBL TRIP6 SORT1 CPT1A TLR7 FRA10AC1 SEC61G NUP58 MRFAP1L1 GIMAP6 CA4 AMFR HOMER3 BCL11B SNRK ABCC1 POLR2M JMJD6 MRI1 ADA2 BCAS3 MX2 HEATR1 LYRM1 RAB8B WBP4 CHSY1 LRFN3 APAF1 NOSIP SIPA1L2 SOCS1 LONRF1 HNRNPH2 CHPF2 EIF3L VAMP2 SPPL2B ESYT2 DNPEP MAPKAPK2 RPS3 IL1R2 HAUS4 TMEM243 PRDM5 ZNF783 KANSL3 PPP2R5C TIMM23B RASSF1 HIPK2 SEC24A CLNS1A HERC1 HMGB3 FUT7 PANK4 AGPAT2 DBP CYP1B1 MON2 ATP5MC2 CHIC1 UBQLN2 FAM78A RTN1 SRSF5 SLC20A1 APEX1 CSDE1 RETN EIF4A2 DNAJC5 CD3E TMEM94 P2RX5 KCNE1 STYXL1 RPL8 SIRPA MBLAC2 ZZEF1 IL32 DDHD1 KIAA0586 PTMA ADD3 PPM1D ESYT1 LILRA5 PCMT1 TRAM2 NBPF19 SIVA1 RPS27 ATPSCKMT NARS1 INVS TRAFD1 KIZ HLA-F TMEM134 BIN1 SNX17 BIN3 NOD2 L3HYPDH ZNF831 AFF3 BTN3A3 ARHGEF18 ZNF718 IPO5 TMCC3 UQCRFS1 BNIP3 H1-3 SUGP2 ST6GALNAC6 MPZ KMT2A SUN1 RSL1D1 ZNF217 ACAP1 NAA40 TCF12 PPP1R9B RCN1 MAST3 RPS27A NPIPB5 RPS25 RPS15A TSHZ3 CLSTN3 RPL3 PLSCR1 FCHSD2 ITFG2 ELP2 RPL12 ARHGAP17 MAP4K1 POLB TAF12 USP6NL LMNB2 CASP8AP2 JADE2 ABITRAM USP10 GCH1 MLLT3 SLC25A6 MTA2 PITPNC1 PAPOLA SRA1 GK POMP ODF2 APMAP TMEM63A JAK2 DPH3 LMBRD1 USP38 RPS7 SCAI DYNLT1 MTARC1 HLA-DPA1 ZNF606 OSGEP CASP2 MEGF9 SKAP2 P4HA1 RPS6KB1 RPSA MIIP ADSS2 NDUFAF1 DCAF15 MEF2C FOSL2 CD274 LDHB WDR59 ANKRD10 EEF1D USP42 HACD4 BCLAF1 DOCK8 KLHDC4 INTS11 PSTPIP2 ZNF395 STAM2 SPNS3 ENTPD1 MAU2 CD8B CARMIL2 TRIM38 NUCLEOLIN TOPORS CD163 BATF ZCCHC9 CD3G CKAP4 WDR33 ITGA4 ADGRG5 RAPGEF6 ODF2L TPMT ARLN SRP54 CNOT6 CXCR1 RASA4 KIFC2 CLEC7A MINK1 SFMBT2 AQP9 PDXK TRAT1 EEF1B2 CDC5L CDS2 BOD1L1 TASL RAP2C TLR6 EPC1 MRPL28 RP2 TET3 MBNL1 CLK1 CWC22 MCM7 CCDC47 FGL2 EOMES PLAGL1 MORF4L2 ALG6 CHMP2B NELL2 RPS6 HNRNPA1 GLTP RICTOR NKIRAS2 PTCD3 IDO1 RHBDD2 H1-2 KLHL36 SERPINB1 PGLYRP1 EEF1G ELL2 PECAM1 LAMTOR2 MADD VIPAS39 SLC44A2 COQ8A ARMC7 CDKN1B XPOT WSB2 ZCCHC7 SNX10 SCFD2 TMEM129 YIPF1 CLMB CLIC2 PSMA7 ZNF10 KIAA2013 MORC3 HYCC2 JUN SPTBN1 DIS3L PRDX4 NRBF2 ACSL1 ARGLU1 TRRAP ITPKB PPP3CC GRAP B3GNT5 RILPL2 PSMD12 PATZ1 SFT2D1 OGT FKBP4 KIF22 SLC37A3 SP4 TPT1 MYBBP1A CCR7 NDRG1 ZNF319 TXLNG CREBZF MAP3K20 PSIP1 SNAPC3 SGTA SLU7 RPLP0 RINL LAMTOR3 DGKA RPL14 TP53INP1 HUWE1 SPATA2L POLD4 MR1 PLA2G6 TOMM7 CCDC71L LPCAT2 NBPF11 SPTLC1 KLC1 CIRBP RPTOR ZNF91 RPAIN GATA3 FLNA PLCG2 ELMO1 GALNT4 IKZF3 CCR4 WDR27 UBASH3B MIA3 SKAP1 MAK GBA1 CCL5 LARS1 FAM199X ZBTB34 GCC1 VNN1 ATAD2B HSPA8 LSM14A LOC102724594 DRAP1 CKLF ANXA3 MDM4 BTNL8 ARL4C REPS1 RRAGD TRAF1 FRAT1 HIF1A ACP5 DDX17 BEX4 NGLY1 ETS1 SYAP1 LPGAT1 ZNF169 ZBTB4 PHLPP1 ANGEL1 KCNJ15 DOCK2 SRRT DHX34 SPTAN1 NAA10 PHTF2 GTF2F2 PI4KA VEGFA TIPRL RPS15 AMN1 GTPBP6 ARHGAP35 ATF7IP YAE1 CLN3 SSH1 KATNIP ETF1 UQCRB MX1 SLFN5 COPB2 RAB27A ZKSCAN8 MTHFD2 CD74 BCL2A1 BMX CADM1 ZDHHC12 MBP NPC2 AKAP9 ERP44 MPEG1 DDX24 RPL17 BTN2A2 AKT2 RCC1 RPL32 PTBP1 SLF1 GTF3A SLC7A6 PPM1K DNPH1 FPGS ARRDC2 LUC7L ITGAL CNIH4 IKBKB SPN TXK ACSL4 ITPRIP TMEM115 KIAA0040 PSPH PPP2R5A BTN3A2 RPL15 DERL2 TMED8 POU2F2 CTBS ZNF302 HIP1 ZNF467 SPRED2 SLF2 P2RY1 NIPAL3 PDGFA EML4 DOK1 COG8 DIDO1 MATCAP1 ENTR1 PIEZO1 AHNAK RPL7 RPS5 ELK4 USP7 MDN1 VPS51 TARBP1 PDIA4 AGPAT4 ATP5F1A ZNFX1 CAMKMT PSMB6 TOX CCDC134 NOL9 RGL1 BRAF DNMT1 SLC67A2 CENPC KMT2E TMEM184B TMEM252 ACSS2 DOCK4 CTDSP2 MAPK8IP3 ZBTB20 ATXN7L3 RBM10 HMGA1 BRWD1 TTC9 CCP110 BST2 SDHA UGGT2 LATS2 VCPIP1 RTP4 PLEKHA1 RNASEH2B GTF2B RAPGEF1 HADH YJU2B CNOT7 RPL36 FBXO6 DHRS3 TM9SF1 PPP1CC ESS2 FEZ2 RNF24 CERK TMEM79 KRAS SMAD3 SYNGAP1 PSMD10 HNRNPL ST3GAL4 NPIPB4 NACA KPNA5 ARFGAP3 EDEM2 ELL CEP97 TREML1 ELMO2 ETFDH GLE1 CYTH1 CTCF TRAF5 CRELD2 GRAP2 EXOG GOLGA8B TP53INP2 EIF4G2 BACE2 EIF2S3 QPCT CDKN2AIP ANKLE2 RAB32 ZNF281 FAS POLK NDUFB3 ANKRD11 KDM4A CROCC AIM2 ZNF251 EVL N4BP2L2 UPF3A GPX1 NUP210 TP53 FOXO1 PSMC1 TMEM39A PLCB2 PHF23 CMTM6 EIF3D KIF2A SAMD9 RPS6KA5 DNAJC2 SQOR SATB1 SMC4 CTC1 ZNF655 STK24 ZNF266 CCNL2 LDLRAP1 LSM8 STK39 FEM1C CEP85L SPATA2 ZNF75A SNX27 ARHGAP31 PGD ADK SDF2 NT5C TMC8 FBXO8 SLC44A1 KLHL2 CHMP2A PYGL LRBA BAZ1A RRAGC RPL18A GZMK CTDSPL2 LAT2 UBE2F MAN2C1 FAM8A1 PYGO2 HNRNPH1 KLHL22 KLF10 CDC25B CKLF-CMTM1 ANKRD36C LAMC1 CEP192 CD226 SLC2A3 PNISR RNF144B CCND2 TRPC4AP S100PBP PDCD4 EIF4B DGKZ DCUN1D3 ANKHD1 PCGF5 NOP2 ARID5A VPS18 SYNE3 CEMIP2 MYO18A RPS24 MCTP2 SRRM2 RPL27 ST6GAL1 SACS GZMM EXD3 ZBED11 EMC7 CCAR1 KCNJ2 SCLT1 IL5RA CLEC4E SFXN5 REPS2 INAFM1 FCGR3B ZNF780B GPR108 TMEM167B HERC6 CPEB4 TNF UBE2L3 LY9 TRIM5 SLC2A14 TRPM2 NSMCE4A SMARCAD1 SKI MAPK14 PKN1 CCDC92 HLA-DOB CTBP1 FXR2 CCDC66 ACAA2 MPHOSPH9 MYDGF TCOF1 CD6 NPIPB12 CTBP2 SAMD8 CCDC126 PSMA6 CD4 DDIT3 RHOT2 CPD FGD2 CD200R1 MOB3C CDK6 CAMKK2 CYP51A1 PITPNA MAP1S KCTD7 RIGI PIP4K2C PIGL MAN2B2 PRDX2 UBAP2L UBE2V1 MACF1 VMA22 PVR GRAPL ZNF507 TDRD7 NUDC ZNF721 SLC5A3 IRAG2 KDM2B ZNF84 RPL24 TNFSF13B LDLR SDHAF1 THRA CD28 ZNF207 IDH1 ZNF684 METTL3 OSGIN2 C12orf57 RPL7A PRKCA LSMEM1 SIGIRR LFNG ARID3A AGFG1 AXIN2 PRAG1 TNFRSF14 HDAC1 FAM110A NHERF1 INPP5B SUPT5H ATXN2L AIF1 LACC1 AP5B1 UXS1 COQ10A CDC16 RMI1 SLC2A4RG STK3 SMPD3 DAP3 NAA15 BTBD2 TNRC6A PHRF1 PRKCQ ARHGEF3 MPV17 OGFR RABGGTB SREBF1 HLX ZNF33B RHOF CD101 RIPK1 C16orf54 TREX1 CCNG1 BNIP2 EDF1 RRP1B LOXHD1 AP5M1 PHF2 DNAJC13 MAP2K6 RFX5 NFE2L2 NUP160 INPP4A MROH1 GPR15 ZNF512B FCMR MAFG CLEC4D CD59 IL17RA MCUB FOXK1 SIN3A PACS2 ANK3 DUSP1 BATF2 ARL5A XRN1 SFPQ SDHC GPR84 MYCBP CUL9 PCYOX1L MAP4K2 C18orf32 ZMYM3 PIM3 CSNK1G2 ACAP3 MAZ FES TSHZ1 TNRC6B PER1 BCL9L BMF CAMK1D HNRNPDL TNFAIP6 NLRC3 ATP8A1 TMEM259 WDFY3 ARRDC3 FBXW5 CEP72 FCER2 S1PR1 ZMIZ2 MLKL KLF3 HSPA4 BLTP2 SEPTIN2 LRRC8C CD5 LRRC4 PNKP VWA5A SNRPN TASOR NFATC2 SIRPB2 STIP1 TM9SF2 PHTF1 ZDHHC3 TTC39C UGCG SMYD4 ARHGAP24 BRD2 TNFRSF25 SLC66A2 GPR27 GLA AMIGO1 CEP164 TBKBP1 LRRFIP2 ZNF83 GBP5 PVRIG PHB2 PEAK3 ARPC1A TLR4 RASA3 APOL1 RIDA RAMAC NME1 RGS10 SLTM NRM TPCN1 ADGRG3 DDIT4 RPS14 IL10RA RPS19 DDB2 TIFA RAB13 GIMAP7 TLR8 FAM20C YWHAG STMN1 DRAM1 CNNM3 CBX3 TBX21 CSTF2T PHACTR1 MBTPS1 AXIN1 OSGEPL1 PHF19 FAM168B GSDMD TMPPE ZNF341 DIP2A GPATCH8 SMYD2 STX3 CENPK FOS SRBD1 RSU1 HLA-DRB1 CEP19 CCNH KIAA1958 SLC25A24 SEC22B PCNT OPLAH SLC25A3 TMC6 ATG16L1 GALT CUTA FAU CABIN1 C1RL TNIP2 ANKRD36 SLC22A4 SEPTIN4 LMF1 HLA-DMB DNTTIP1 PLEKHF1 ADPRM PACS1 PLAUR FASTKD2 ABHD5 RCAN3 CREB3L2 ITPR1 LY6E TIGIT NSD3 TSC2 GNA15 NFATC3 LMO4 PSPC1 UEVLD IRF2BP2 ZNF506 RFTN1 TRAPPC6A PJA2 PPP4R3B ERGIC3 SDHAF3 PARP12 SH3BP5 CCT4 DHRS12 ARL11 TMOD3 TOP2B EPS15 NDE1 ATP10A PPIL3 SRSF2 ROPN1L ATP2A3 PTPN18 RSL24D1 CAMK2D ZBTB25 ATRX WRN CDC73 DCAF16 PLA2G7 TTC24 BTAF1 TOP3A MFNG TNIP1 RORA DNAJC9 MGA EGR1 SPTLC2 PRPF38B PSMG4 LIMK2 STAMBPL1 TBC1D22A CLIC4 DTX2 FBXO33 ATP8B2 BIRC6 SCAMP3 RPS16 CSTA VPS13C SH2D1A SREK1 CEBPD TC2N IARS1 SDR39U1 RPS10-NUDT3 DMTF1 HLA-DRA FBXO30 ZNF594 AKAP11 TNFAIP3 KRCC1 FBXW4 ACSL3 HMGN4 LAP3 MPI GAS7 COQ6 XKR8 ATF6B U2AF2 RBPJ ATP2B1 TBC1D17 SEMA4B FBXL19 CYB561A3 NONO GLS ARHGAP19 ANKMY1 SCAF4 PDE7A FYN OBSCN TSPYL1 S100P RSPH3 RPL38 ANKRD36B ADAM9 ZMAT1 RALGAPA2 TMSB4X HGSNAT PPIL2 NUMA1 IL18R1 NAIF1 MFGE8 SLA DISC1 ZUP1 ICOS PARP11 ZFP41 HMGB2 SLCO4A1 MARCHF9 DENND1C SLC8B1 PFDN5 CD47 FRYL ATXN2 MED15 RPS17 LMTK2 RPS13 CD247 PITPNM2 RBM47 TESPA1 COMMD5 CD55 SPOCK2 MS4A1 MANF NRF1 SMARCC2 CXCR3 MAP3K4 SNRPF GLT1D1 TRIM21 RTL10 PREB PADI4 MLLT6 SLC71A1 MT1X SMPDL3A TOR1AIP2 MYCBP2 C2orf76 S100A12 ABLIM1 WASF2 PNPLA1 EHMT1 NOG PPAN PSMD14 ADNP CGAS IRF2BPL PLCL1 TRAPPC6B SCARF1 SPART AGL DZIP3 ECHDC2 DEF6 FOXN3 FHIP1B OPRL1 TAP2 HLA-DPB1 TAF1D WDR82 CSNK2B SERBP1 MMP25 IRF3 ARHGAP4 ORMDL2 CMTM3 RPL23 UHRF2 RALB HNRNPR SELENOH NR1D1 RPL18 RPS26 RBM43 ASF1A TNPO3 HSF1 EIF3G SIRPG CTSL ZNF181 SKIC3 TNFAIP8 RBM3 SOS2 CALU CS SARS1 RPLP1 MXD4 TOP3B FAM53B THEM4 MEPCE BAX C1QB NPM1 PRRG4 LBH DCAF8 AFF2 TRIM34 OSTF1 ZZZ3 PHKB GMFB CYSLTR2 DYRK2 BLZF1 TMEM219 UTRN HMBOX1 CUEDC2 WIPF1 TNK2 SLC25A28 CARS1 PCBP2 ZDHHC5 APH1A PHF10 ZCCHC8 GCFC2 ABHD3 ZFP36L2 LRG1 LRIF1 RNF185 MED31 KLHL24 FBXL16 RBFA PGS1 TRIB2 RACK1 DHX8 ATF6 SCAP PCED1A SHFL CABLES2 RPL31 SLFN12L EXT1 NSUN5 KLF2 SOCS3 NAP1L1 MMP9 ZNF76 XRCC4 CASP7 R3HDM2 ZBTB38 IFNAR1 ERI1 MAPK6 PFKFB2 P2RY8 DGKE KCTD21 VPS13A KPTN WDR77 NFATC1 UBE2D1 RBBP4 RPL26 TCF20 FNDC3A ARPP19 RPL28 ANAPC16 TCN2 PCBD1 IDI1 CPEB2 ECHDC3 EGLN1 CPSF4 TRIM69 DDAH2 LDLRAD4 FANCA ARHGAP45 PAFAH1B2 LIG4 ARL8A PELI2 CBX5 OXER1 TBC1D8 BST1 ZNF703 ZNF675 STK10 GNAI3 SKIL TGFA TSEN34 ANKRD40 CBX7 DNASE1L1 CTSW SLC61A1 RPL34 KIF3C GPR65 NUDCD3 USB1 C1GALT1C1 HDAC9 RASA4B DTX3 SYTL1 PABPC1 EXOSC6 DEXI MEA1 BBS7 NANS MGMT CLK2 ACCS BDP1 PUF60 VBP1 RASSF7 RPL37 COPS5 UBAC2 PYGB RFX2 SLC25A12 JMJD1C CCR1 HSPB1 FAM193A TCF25 AKNA GPR141 GATD3 TMEM156 ERLIN1 FARS2 ADCY3 GBP3 IL13RA1 TBC1D5 GPR174 GBE1 AKIRIN2 CDR2 TBC1D9B PTPN1 RSRP1 PWWP3A NLRC4 TSEN54 PTPRCAP PPIE VAV3 CD63 H4C5 MYO15B TVP23B SPRYD3 HIGD2A DOCK10 DIP2B BTN3A1 TNFRSF10B APBB1 PSMC3 DENND1B RPS3A CCAR2 DPP7 ATP6AP1 SRPK2 RRBP1 LILRA4 DNAJC14 KDM1A PFKL EEF2 UBE2E3 CIB1 DIS3L2 SECTM1 SENP6 CREM ATIC SRRM1 RPS23 RPL11 DHX30 DARS1 PPIA TULP4 POGLUT1 JMY RBCK1 PLOD3 CLC NCKAP1L ZNF43 TOR1B HAT1 LHFPL2 DRC8 RPS28 CBLB GARRE1 HS1BP3 FLOT1 SH3YL1 DGAT2 APBA2 DNAJC25-GNG10 GM2A TSPAN32 CAMP LIME1 PTGER4 SIGLEC7 C2CD5 P2RY10 CLEC2B NIBAN2 RGL4 LRPPRC TTC21B RELCH SGSM3 CCDC88C UBE2G2 EIF3H CENATAC TUG1 RPL6 TREM1 ZAP70 RPL39 ANP32B TNIK DTX3L CRNKL1 UBE2W CIRSR CPNE2 CD52 PIK3IP1 MAN1A1 ABCD2 MBOAT1 DPH6 ANAPC5 SAMD9L WDR75 ANAPC2 CD79A TRERF1 GYG1 TMEM140 HINT1 NOTCH2NLA SNRNP70 HSPA1B INTS4 CD7 LAMP3 CCDC57 SRCAP SLC25A20 BAHD1 ZC3H3 POLD3 OSBPL2 MTR HDAC4 OXA1L RPL36A HSPA6 IL16 PEBP1 RALGAPB MPP7 LRRC8D LETMD1 LPXN RPL22 FKBP1C ZNF460 C1D CPVL TOM1 NAA80 HSPA1A SCN1B ABHD16A SF3A2 HEATR5B GLG1 RETREG3 GSTK1 SLC4A7 QRICH1 SPSB3 TSC1 DTNBP1 PMPCB RPL10A TMEM181 CDK19 FARSB BNIP3L GADD45A USP24 RPL27A METRNL PARP9 TOMM6 NFIL3 PRPF3 LIMD2 INSR FAM117B SFI1 CHST15 VAMP5 SMARCA2 SRPK1 EZH1 ACOT9 P2RY12 RAB37 SEPTIN6 HDGF IRAK3 DENND4B RNASEL PLEKHO1 TTC3 FNBP4 MATR3 RB1 TRAF3IP3 TSR1 H1-10 PRKACB GRAMD1B ASB7 BUB1B GIMAP1-GIMAP5 STX12 KIF5B ATP5F1D TP53RK PPHLN1 BCL6 NPIPB13 FBXL17 MYCL HTATIP2 DDX39B TRABD2A FKBP9 COG1 COX7B NELFCD TREML2 MAPK13 CPSF6 NSUN2 SPOP RBM12 TRA2A INTS14 EIF3E TRAM1 POM121 SLC1A3 PTAR1 MSMO1 CD22 RPS18 RFX7 ST14 GPRIN3 RENBP CCRL2 SARM1 WDR41 IKZF2 SLC25A44 GPHRA SF3B3 KRR1 RBM5 SLC39A10 RGPD5 NCSTN CD3D TSHZ2 DHRS13 RPL21 PRKCD STK38L ZSWIM6 PASK RPL41 NLRC5 TATDN2 CRISPLD2 ANKRD50 ZNF439 SF3B2 LSR NBPF15 IL7R SHISAL2A CLEC5A HLA-DQB1 USP34 ZNG1B WDR11 NUCKS1 PLXDC2 IRAG1 EIF2D SIGLEC1 RBMX GTF2A1 RPS20 ACER3 UBASH3A GOLGA8A KREMEN1 SIAE NEMF BTLA MAPRE3 CHIC2 PCED1B ZNF586 JPT1 PLEKHM2 LRRN3 AMPD2 SAP30 RPL19 LTA CCDC9 MSI2 SIN3B CD40LG GPN3 DNHD1 DYSF EPG5 COQ10B TCERG1 ATP6V0A2 TTC39B SLCO4C1 ETV7 DNAJA4 GIGYF1 ADAM19 PPP1R3D RPL10 SLC38A1 SEPTIN1 RBX1 SGMS2 FAHD2A PTP4A2 RABGAP1L ARFRP1 LTB4R TRPM7 ATP2C1 CELF1 ACVR2A MBNL2 MAP2K5 AKT3 RGPD6 FIS1 RBL2 CHUK DNAJC1 FAM13B SIT1 RASGRP2 PURA ZNF652 GSTM2 RBM39 TGFBR2 QARS1 CIITA SLC68A1 PTGDR2 DOCK9 CDKAL1 TAF13 THOC1 NMI RIPK2 LIN7A TLR2 MAP7D1 THUMPD1 TCF3 CASP1 ETS2 BLOC1S3 CDC14A PPTC7 SPTY2D1 ANKRD22 MMP8 INTS9 CRTC3 ANAPC7 MTRF1L TPP2 PRKAR1B ZNF700 MCEMP1 MAFF PHC2 CAPS SLC29A1 MTX1 CAPN7 CSTB LENG8 TNFAIP1 TBL1XR1 UGP2 NUP88 C21orf91 VPS9D1 GAB2 TECPR1 ASXL1 FFAR2 SLAIN2 UBXN2B STAT4 KIFC3 PPWD1 RIN2 RAB20 HLA-DMA NR3C2 PRR12 ATF7 MZF1 PYCR2 LRPAP1 SLC39A8 C6orf47 MGAT4A TP53I11 CNOT1 PIGBOS1 TOMM40L GGACT UXT ARHGAP25 ST3GAL5 DUS1L SLC26A6 KLF13 ZNF107 RABGEF1 IL10RB RNF126 PCMTD2 KAT2A RBM14 ENPP2 MZT2B SIDT1 TLE3 MTMR1 CAMK4 DNAJA3 BUD31 RPL5 FCAR STX11 GTPBP3 PPID SEPTIN9 CD300LB P2RY14 H2AJ KLF9 MALT1 NDUFB8 HGF CLP1 MAML2 FKBP2 LTB POR HMGCR ADAM28 ZNF267 CDK13 TEX10 PNPLA8 E2F3 SMCO4 GCSAM CLPB TUBB KLHL21 MRTFB MTCH2 RPL35 SLC4A1AP NHLRC3 POLR2A INPP4B LEF1 TMEM120A CSF1R EPB41L3 ULK3 RMI2 MTHFS TMEM204 ASH1L CASZ1 ZNG1C KCNE3 URI1 HSPA5 RRAS2 LY96 CREBRF CMPK1 TIMM8B APOL6 PRSS33 PSEN1 PLBD1 SSBP4 FNDC3B TOMM20 GAS6 PSENEN MTMR6 FANCI IRS2 ITK C19orf38 THAP11 OCIAD2 AKAP8L C1QC PMF1 ARFGAP2 PRR14 SOCS2 PPP6R1 LCK PHF3 SAMSN1 NSFL1C ITPR3 TAS2R30 TECR PRKAA1 SETD5 BCL2 MIEN1 ELAC2 BEST1 KCTD5 RPS12 RPL29 ADPRH MS4A4A RPL37A CTSO DPP4 TIPE1 UPP1 THEMIS CRADD CXCL16 MSRB1 CR1 PPARGC1B SMG1 CHMP5 EPHA4 UBE2S TESK2 PBXIP1 RPS4X ORMDL3 INTS3 TMEM43 LHPP PLEKHA2 SRSF10 LMNB1 NBPF12 RBM26 TPD52L2
